Paper: PMC11393902
Gene lists read by software from the paper's tables and supplementary files (Rummagene). Names were converted to human gene symbols, whatever the organism studied; row order is not kept.

Column: cells-13-01466.nxml-Table_1-Gene
Genes (52): AP1M2 BST2 CA2 CBLC CCL20 CCL5 CD70 COBL CPVL CRB3 CXCL11 DEPP1 DSC3 ELF3 EPPK1 FGFBP1 FOXA1 FXYD3 GJB2 GRHL2 IGSF3 IQANK1 IRF6 KDF1 KRT7 LAD1 LCN2 LTB MISP MPZL2 MST1R NECTIN4 NMU OAS1 OASL PI3 PROSER2 PRSS8 RAB25 S100A14 S100A9 SAA2 SCNN1A SFN SLPI SMOC1 SNX10 SPINT2 TACSTD2 TGFA TINAGL1 WFDC2
